Paper: PMC8318802
Gene lists read by software from the paper's tables and supplementary files (Rummagene). Names were converted to human gene symbols, whatever the organism studied; row order is not kept.

Column: fgene-12-699550.nxml--Candidate_gene
Caption: were identified, which mapped on BTA 9 (rs41609177) and on BTA 12 (rs110792428, rs110799535) (**Table 2**)  Overview of QTLs and suggested candidate genes for N-traits identified by GWASGJA1, TBC1D32RXFP2, FRYSH3D19, PRSS48, LRBA, RPS3ACLIC5, RCAN2, ENPP4, ENPP5ASTN1PAPPA2SLC7A11MGST2, ELF2NMUR2SFI1DPP6ARNTL2, ITPR2MYBPC1STIM2SGCDSLC6A2TMCC2, MFSD4A
Genes (10): DPP6, PAPPA2, SLC6A2, STIM2, ASTN1, NMUR2, SFI1, SLC7A11, MYBPC1, SGCD
